Paper: PMC5075589
Source: Rummagene, which extracts columns of genes from supplementary tables. Genes are given as human symbols even where the study used another organism, and not in the table's order.

Column: BMRI2016-9802026.nxml--CD_marker
Caption: mechanisms of EMPs distinguish activated endothelial cells from apoptotic endothelial cells. As shown in **Table 2**  Antigenic epitope in the surface of EMPs. Many studies have demonstrated that activation and apoptosis endothelial cells release EMPs, whose surface carried different antigen epitope [25]PECAM-1Integrin avICAM-1E-selectinEndoglinVCAM-1VE-cadherinMelCAM
Genes (7): CDH5, MCAM, ICAM1, VCAM1, ITGAV, SELE, PECAM1

Column: BMRI2016-9802026.nxml--Antigen
Genes (5): SELE, ICAM1, MCAM, CDH5, PECAM1
